Paper: PMC10897543
Gene lists read by software from the paper's tables and supplementary files (Rummagene). Names were converted to human gene symbols, whatever the organism studied; row order is not kept.

Column: mmc1.pdf-11-Target_gene; mmc7.pdf-49-Target_gene
Genes (9): CD274, CD86, CD74, CD4, CD8A, CCL19, PTPRC, MRC1, CD276

Column: mmc4.xlsx-Cold_vs_hot_stroma-Gene
Genes (554): XRN1, SMTN, C5orf63, DPEP1, MMP11, SNX20, RASSF5, BMP8A, MRAS, DENND1C, ACTR3C, ENPP2, HLA-E, NLRC3, RDH10, KLHDC7B, CASP8, STK17B, FOXP2, PLAU, ARPC1B, PDGFC, TNFAIP8, TENT5B, LATS2, MFAP5, CXCL8, HNF4A, THAP6, ARHGAP30, TSPAN2, PRKCH, FOXA2, ZNF276, ZNF443, ITGA11, PSMC3, CXCR3, PTAR1, MYO1D, YAF2, ASS1, SPOCK1, SACK1A, CDKN2C, COL16A1, NABP1, SLC38A1, LSP1, CSF2RB, TNFSF10, HBD, GLIPR1, SP140L, PTK7, MYH10, TMEM170A, SLC29A1, PC, NPR3, TAGLN, SLC30A7, PLA2G2D, CORIN, EPB41L1, SERPINA3, TMC8, CADM3, N4BP2L1, LAMP3, DLC1, CD2, VAT1, HCFC1R1, ITM2A, SPARC, MUC5AC, DUOXA1, CD40LG, CD96, PLEKHA7, PTPRC, DCLK2, AGAP1, RGMA, PHYHIP, DOCK1, CD79A, PTPRCAP, MYEOV, BTLA, STRA6, CD52, SEPHS1, TIGIT, ZNF354C, SMOC2, TMEM156, HECTD3, OGT, CD6, THRA, PPME1, PDE7A, AOAH, INHBA, HBA2, TLR10, ZXDA, CD27, SLC25A5, TKT, GJB2, RTL5, MUC4, ZNF43, ILDR2, CTTN, DENND2B, RAMP1, CD47, RAB3B, JAK3, COL4A4, DDX18, CCR4, MSRB3, PARP15, CAPN6, RHOF, CASTOR2, ITGBL1, COL8A1, CR2, ANO2, H1-0, CSRP1, ITK, EIF6, STK17A, COPS6, FHDC1, PTOV1, PPP2CB, CYTH3, CLEC2D, TSPAN11, SPOCK2, PIGR, MCOLN2, FGB, TSPAN9, COL5A2, IRF1, COL8A2, NKD1, NPTX1, ADGRL4, ODF2L, GPC4, ITGAX, APOBEC3G, CCDC69, COL11A1, COL10A1, STMN2, LOXL2, UHMK1, SLITRK5, ATOSA, KRT15, VAMP5, COL12A1, ZNF267, SCML4, ILK, SLC48A1, BTN3A2, CNTN1, SLC22A3, ADAMTS2, MS4A1, PNMA3, TPM1, CYBC1, EVI2B, JAM3, LTB, CCL19, CD276, PPP1R14B, ZNF749, FGD3, NXPE3, GIMAP8, MFAP1, COL19A1, ITSN1, FN3K, HS3ST3B1, ZC3H12D, CD5, RAB11FIP5, PDLIM7, XYLT1, PCDH7, GIMAP7, ITGAL, TRAF1, NR2F1, SORBS1, ITGB5, CCN2, MEOX1, IMPDH2, AKNA, SPN, SFN, ZNF770, SLC20A2, CARMIL2, CSRNP3, ZBTB24, GPC1, GPR21, MAP1A, NTM, PARP14, NKG7, BTBD8, CEBPZOS, NTNG1, GSTM5, ZBTB47, MFAP2, FLNA, SCUBE3, IGFLR1, ARHGAP9, TUBA1B, COMP, GBP4, DENND2D, PRKCQ, KCNA3, ARHGAP39, GLYCTK, ABCA5, PRELP, ALDH3B1, IRF8, CD44, LAMC2, SEMA3C, PIK3R2, CXCL14, UNC5B, AEBP1, FLNC, EPM2AIP1, ACTN1, FCRL5, DGKI, LAMP5, P2RY10, RBM20, IRAG1, CYS1, GIMAP1, USP39, FYB1, ACTA2, HAS2, ADCY1, HERC3, CDH11, AMPD2, CST2, CDH13, IGF1R, ABI3BP, GPR174, TEAD3, CAV2, PI15, S100A6, SLC9A9, IGFBP3, ANO1, HTRA1, EVL, ISM1, EXTL3, GNB2, SORT1, PPM1K, CR1, ATG14, SPON2, PAG1, RNF166, IGFBP5, SPRY4, PPIC, SLC2A10, CXCL9, PLCD3, CXCL13, COL3A1, ZBTB7C, MMP9, CDC42BPA, NREP, PPP1R2B, RGS19, KRT7, RAB3IL1, CAPN1, FCRL3, ITGB1, TIMP3, LYSMD2, LGALS2, MDM4, FZD2, SPIB, ANKRD44, SPIN2B, RBP5, PPFIA2, VCL, S100A16, FAM9A, KIAA1549L, ZAP70, ICAM3, PLPPR3, GBA2, COL1A2, EMB, TENM1, CD53, NHSL2, CCL5, SLFN12L, LIMD2, G6PD, PVRIG, CD3E, GCSAM, TEAD4, SERPINE1, ADAMTSL1, CD248, SNN, SLC44A1, LMO7, ARHGEF40, SYT12, SPTBN2, PYCR1, KLRG1, NKPD1, GPR171, PER1, ZNF124, BANK1, ATP5F1C, TNS1, MICAL2, SLBP, RAB25, PAM, CTSH, IFT22, ZBTB11, RALGPS2, FEZ1, ZFHX4, SPIRE1, IGFBP2, PSMC1, C3, MYT1, SLC1A2, CD19, SYNDIG1, FCMR, SERPINB9, ARPC1A, CNIH3, VPS13C, FCRL1, WLS, CD22, TRABD2B, ARAP2, IFI27, ZNF543, SLC4A7, TRMO, ZNF708, MAST2, SKAP1, KLHL28, TLR6, MYL9, CDC14A, PCDHGA1, CHI3L2, MYH11, PYHIN1, BCL2, SFRP2, TNFRSF13C, IL7R, ARHGAP4, PLXNB3, SH2D1A, AHNAK2, NFATC2, NEMP1, HOPX, CDCP1, TPM2, CCR6, CXCR6, CD69, MMP28, GATA1, FRY, LCP2, COL1A1, SIRPG, CRTAM, MEST, DTHD1, MUSK, CST1, THBS2, LIMS3, HBEGF, ZNF75A, HNF1B, GZMA, HELB, CDKN2B, MYH9, HYKK, THSD7B, NRIP3, CKAP4, CPNE7, LOXL1, DOK3, LMOD1, SLC6A6, STOML2, CD37, ADCK5, TMC6, RFX5, TOX, ARL17A, FCRLA, TMEM200A, COL5A1, CTNNB1, APOBEC3D, DIAPH3, SDK1, OFD1, LRRC32, SLC24A4, IGFL2, CTLA4, PSMB4, ATXN7, MCM4, CD84, LIF, RUNX3, FN1, THEMIS, FCER2, MARVELD1, ADAMDEC1, BCL11B, CUX1, LPXN, PPFIA3, TMEM130, SEZ6L, CNTN2, ENPP1, BIRC3, CD79B, MATN3, NELL2, WDR76, CDR2L, ASXL3, AP1M1, VCAN, LY9, IL21R, CD48, ANTXR1, HBG2, COL4A2, CASKIN2, CCSER1, ROMO1, ETS1, C8orf88, APPL1, WDFY4, ELOB, IKZF3, GREM2, RESF1, DOK2, NCKAP1, GZMK, RASGRP1, IRAK4, CDC42SE2, DGKA, SPECC1, UBD, FNDC1, COL4A1, SCARF2, CPXM2, TRAT1, SP110, LZTS3, TMEM107, BLNK, CCR7, EDIL3, CDCA3, RUSC2, TCF7, CD3G, CNR2, IFNGR1, P3H4, C15orf40, IL22RA2, CCDC141, CXCR5, MAL2, POU2AF1

Column: mmc4.xlsx-Cold_vs_hot_tumor_cells-Gene
Genes (27): ATM, ASS1, ADAM28, GBP3, CTXND1, APOL1, ZNF780B, CLCN4, BTN3A2, CGNL1, RAB37, PIGR, CYFIP2, PPP1R16B, APOL3, FCRL5, FCGBP, PAK3, ENPP2, SPIB, RIMKLB, CD74, RGPD3, ARNT2, CFAP97, CCZ1B, TPM1
